Paper: PMC4872645
Gene lists read by software from the paper's tables and supplementary files (Rummagene). Names were converted to human gene symbols, whatever the organism studied; row order is not kept.

Column: EBO-12-2016-121-s001.xlsx-Table_S3-Human_DOCK_family
Caption: with all the known RAC protein homologs in eukaryotes was performed (Fig. 2A and **Supplementary Table 1**)  The file Supplementary_tables.xls contains eight supplementary tables, six for the phylogenetic trees and two for the coevolution analyses.Supplementary Table 1. RAC HomoloGene IDs used in Figure 2A.Supplementary Table 2. DOCK and DHR2 Homolo-Gene IDs used in Figure 4A.Supplementary Table 3. Gene names and Uniprot IDs for the human DBL family members used in Figure 5.Supplementary Table 4. Gene names and Uniprot IDs for the human RHO family members used in Figure 1.Supplementary Table 5. Gene names and Uniprot IDs for the human DOCK family members used in Figure 3.Supplementary Table 6. DBL and DH HomoloGene IDs used in Figure 6A.Supplementary Table 7. MirrorTree analyses.Supplementary Table 8. Mean-field direct coupling analyses
Genes (11): DOCK5, DOCK10, DOCK8, DOCK7, DOCK3, DOCK9, DOCK11, DOCK4, DOCK1, DOCK2, DOCK6

Column: EBO-12-2016-121-s001.xlsx-Table_S5-Human_DBL_family
Genes (68): ARHGEF37, ARHGEF25, ALS2, PREX2, NBAS, ARHGEF16, PREX1, ECT2, PLEKHG2, TRIO, FARP1, PLEKHG1, ARHGEF2, ARHGEF38, MCF2L2, ARHGEF39, ARHGEF17, VAV1, MCF2L, VAV2, AKAP13, SOS1, ARHGEF28, ITSN2, ARHGEF4, TIAM1, KALRN, ABR, ARHGEF18, TIAM2, ARHGEF19, ITSN1, ARHGEF10L, RASGRF2, FARP2, FGD6, ARHGEF35, NGEF, OBSCN, PLEKHG4, ARHGEF3, ARHGEF12, SPATA13, ARHGEF15, DNMBP, FGD2, SOS2, ARHGEF7, ARHGEF11, ARHGEF40, FGD5, ARHGEF33, NET1, FGD4, BCR, ARHGEF26, ECT2L, ARHGEF1, FGD3, PLEKHG3, ARHGEF5, ARHGEF10, RASGRF1, FGD1, VAV3, ARHGEF9, ARHGEF6, MCF2

Column: EBO-12-2016-121-s001.xlsx-Table_S7-MirrorTree_co-evolution_analyses
Genes (7): NGEF, DOCK3, GAPDH, DOCK7, DOCK1, SOS1, TRIO

Column: EBO-12-2016-121-s001.xlsx-Table_S8-Mean-field_Direct_Coupling_Analyses
Genes (8): GAPDH, DOCK3, ROBO1, NGEF, DOCK1, TRIO, SOS1, DOCK7
